Paper: PMC8520746
Gene lists read by software from the paper's tables and supplementary files (Rummagene). Names were converted to human gene symbols, whatever the organism studied; row order is not kept.

Column: PSP4-10-1183.nxml--Unnamed_1
Caption: to R‐EDDP (dOFV = −8.8), as shown in Figure 2. The addition of the CYP**3**  List of covariates which were positive in base model (p < 0.05) but were insignificant (p > 0.01) with addition of other covariatesGeneCYP2B6CYP3A4CYP2C18ABCB1CYP2C19
Genes (5): CYP3A4, CYP2C19, CYP2C18, CYP2B6, ABCB1
